Gene lists read by software from the paper's tables and supplementary files (Rummagene). Names were converted to human gene symbols, whatever the organism studied; row order is not kept.

Genes (54): SEPTIN6 NEXN F2RL2 COLEC12 SETD7 GAREM1 EFHC2 ITGB1BP2 CRYAB TBC1D8 CAMTA1 ZNF423 GJA1 CAPN6 LRRN1 MYF5 TGFB2 KCNMB2 KIAA1958 CARMIL1 STK17B TMCC3 TRD BDNF SCD5 MDH2 TMEM107 EXOC6 MAPK14 SNCA FEZF2 CDC42EP3 CDCA7 H4C1 NR2F2 HERPUD1 ITPR2 BCL2L11 TFAP2E ALCAM STEAP1 CTRC RCOR2 BTG1 NCALD PHACTR3 NEO1 KCNK12 MUSK MLLT3 ABRA ACTG2 DUOXA2 PIR
Column: 12263_2016_523_MOESM1_ESM.xls-GO_FC1_3-Unnamed_7

Paper: PMC4959553
